Gene lists read by software from the paper's tables and supplementary files (Rummagene). Names were converted to human gene symbols, whatever the organism studied; row order is not kept.

Genes (9): ARID1A, ARID2, AXIN1, CDKN2A, CTNNB1, RASSF1, SEPTIN9, TERT, TP53
Column: 13046_2021_Article_1940.nxml--Targeted_genes
Caption: mainly derived from the excised surgical tissues, and the recurrent genomic alterations are TERT, TP5**3**  Common biomarkers of ctDNA for HCCTP53TERTCTNNB1AXINCDKN2AARID1AARID2RASSF1ASEPT9

Paper: PMC8074474
